Paper: PMC9354638
Gene lists read by software from the paper's tables and supplementary files (Rummagene). Names were converted to human gene symbols, whatever the organism studied; row order is not kept.

Column: IENZ_37_2106478.nxml--Subtype
Caption: SPA7016. Compound SPA7012 with a submicromolar IC50 value was selected to evaluate subtype selectivity (**Table 3**)  PAK subtype selectivity of SPA7012PAK1PAK2PAK3PAK4PAK5PAK6
Genes (6): PAK1 PAK2 PAK3 PAK4 PAK5 PAK6
